Gene lists read by software from the paper's tables and supplementary files (Rummagene). Names were converted to human gene symbols, whatever the organism studied; row order is not kept.

Genes (6): BST1, CRHR1, FBXW10, GAK, SNCA, STK39
Column: nihms654369.nxml--Nearest
Caption: genome-wide significant in PD, thus requiring a Bonferroni corrected p-value significance threshold of 0.00625 (**Table 2**)  Summary of evaluated lociSTK39GAKBST1SNCAFBXW10CRHR1

Paper: PMC4539304
